Source: Rummagene, which extracts columns of genes from supplementary tables. Genes are given as human symbols even where the study used another organism, and not in the table's order.

Genes (9): ADIPOQ BCL2 BDNF CD44 HGF IL6 ITGA4 MAD2L1 NRG1
Column: cvz239.nxml--miR-126-5p_target_genes
Caption: Table **1**  miR-126 target genes by in silico analysisTop-10 miR-126-5p target genesHGFIL6CD44ADIPOQBDNFBCL2NRG1HIF1AITGA4MAD2L1P-value

Paper: PMC7243281
